Paper: PMC10763228
Gene lists read by software from the paper's tables and supplementary files (Rummagene). Names were converted to human gene symbols, whatever the organism studied; row order is not kept.

Column: 12905_2023_2823_MOESM2_ESM.xlsx-Supplementary_Table_2-Supplementary_Table_2_585_DEGs_for_cluster1_and_cluster2
Caption: We aimed to identify potential therapeutic drugs for cluster**2**  Supplementary Material 2
Genes (578): SERPINA7, GRID2, ACAN, FGL1, MYPN, GJD2, CYP4F2, TEX26, KRT12, MRO, PCDH8, SPRR2G, NMRK2, NCR2, TBC1D3B, APOBEC2, PPDPFL, KLHL40, APOC3, SMPX, TRIM71, AMBN, KCNH5, TBC1D3F, CFAP97D2, SPANXB1, TMEM215, PRB4, GABRA4, PSG9, ECEL1, GABRA5, SIAH3, CD5L, SPATA31G1, PASD1, H1-4, STAC2, C13orf42, EFCAB3, ASB5, LCE1C, CLDN6, BPIFA1, LACRT, TECRL, UGT2B4, SLCO1B3, SLC38A8, TAAR1, IGF2, HJV, AICDA, CACNG5, GAGE2A, PRSS56, LCE1D, NR0B1, MEPE, S100A2, PTPRQ, TAS2R46, FGF23, GABRA1, CACNG2, LCE3D, MAB21L2, PROK2, LMOD2, KNG1, SMR3A, SOHLH1, H2BC10, SYNPO2L, PCDH9, PPP1R3A, KCNJ18, KRTAP9-4, H3C2, KRT79, BTN1A1, USP9Y, ZNF679, ALDOB, NPSR1, LCE2D, KRT4, ST8SIA3, SLITRK3, SYNPR, PDYN, NKX2-1, KRTDAP, TEX15, GPR50, OR10G7, HTR3A, ALPI, SLC6A5, SLC1A6, CGA, TRH, TAGLN3, IAPP, GC, PRSS48, PRM1, NEB, ZPBP2, KRT3, CNTN5, TAS2R13, SPHKAP, SST, FAM9C, FCAMR, XAGE3, BARHL2, TCHHL1, SPRR3, VMO1, BTBD17, AWAT1, NOS1, CSN1S1, MYH2, INSL4, CACNG7, GLRA2, UGT1A6, COX6A2, DAW1, LORICRIN, CLDN18, DMRTC2, SERPINB3, RPS4Y1, MAGEB2, SLIT1, TMIGD1, FCGR3B, UTY, H3C11, SCGN, CPB2, FBXO40, ASB18, NCAN, OTOP3, PRDM14, UNC45B, PRSS35, KRT75, PBOV1, SERPINB13, S100G, SAA2, H2BC14, FGF3, ATP1B4, FLG2, GSTA2, ORM1, C8A, FATE1, BTBD18, IGFBP1, EIF1AY, MYH1, VGLL2, KRT33B, GHRHR, CST5, FSD2, CGB5, OVCH1, AMELX, G6PC1, SFRP5, GRIA1, TNNI1, RPL3L, CA10, GSG1L, TRIM67, DDX3Y, ASB10, OR1C1, TRPM8, GDPD4, KRT35, CLVS2, WFDC5, OTOP1, CSF3, SCN1A, LCE1B, GPR52, GARIN6, NOBOX, ACTN3, CTCFL, TM4SF4, TNNC2, ASZ1, OR7G2, TCF24, PRB1, H3C7, SHISA7, TYR, H2AC12, PAGE2B, GPR101, ART4, POU3F4, ARG1, MYH7, MYBPC2, C10orf71, TCF21, INSL3, HMX1, H3C14, LCE2A, WNT7A, TAS2R43, CAPNS2, ORM2, SLC25A47, F2, SLC13A5, UGT1A7, KRT24, ADAM7, LRP4, ADGRG7, STAR, KRTAP3-3, CRNN, DMBT1, ESX1, OR13G1, PIRT, GRIA2, UGT2B7, CD1A, LHCGR, MYL11, SEMG2, CLEC4M, SSTR1, APOA2, ATCAY, CYP19A1, STATH, SEZ6, ADRB1, OR4B1, BPIFB6, CFAP95, FOXL2NB, VWC2L, IGF2BP1, GKN2, OR2AG1, POU6F2, DEFB4A, PPP1R1C, C4orf54, C6orf15, LIX1, PHKG1, PEX5L, PAGE1, KCNE5, ABRA, DGAT2L6, NPY2R, CNMD, GCG, TEX13C, H4C3, SLCO1B3-SLCO1B7, SLC17A3, ZP4, SP7, HSD3B1, SPANXD, MGAT4C, UNC80, TEX47, TAS2R3, HP, IL13RA2, LYPD2, GSTA1, COL11A2, AADACL3, CCDC172, LCE1F, MAGEC1, GGTLC2, UGT1A10, KLK14, TERB2, AMY2A, TMEM196, FOLR3, SLC17A6, DHRS7C, XIRP2, XAGE5, KRT2, REDIC1, HS3ST6, PYGM, H2AC21, KCNH7, ELSPBP1, C7orf33, LHX3, MYH6, FGF14, KRT25, IFNK, KRT1, CRYBA2, MALRD1, CFHR2, SLITRK1, LRRC53, NPIPA7, AKR1B15, PLG, CRH, TPH2, OTOG, CD177, AMTN, LY6L, MUC2, PRODH2, CYP2A13, FREM3, ARHGAP36, CHGA, WIF1, ADAM18, KCNA4, CA6, LGR5, GCNT3, LHFPL3, LALBA, RIMBP2, APCS, CTSE, OLFM3, RNF113B, TBXT, ITIH1, EBLN1, CYP2W1, POU5F2, H1-5, WFDC10A, TMPRSS11A, ODAM, FAM187B, FABP1, ZP2, AADAC, ZNF536, KCNJ16, CYP1A1, SERPINB4, NEUROD2, H1-1, CA3, H4C13, IZUMO2, MYL2, IQCJ, SVOP, TRDN, PGA5, NR2E1, F9, KRT77, HDC, PRB2, CYP2A7, LAMB4, OLFM4, ANKS4B, SOX1, PSG11, SLC28A2, SRRM4, AADACL2, SERPINB11, SPRR1A, MS4A6E, KIR2DL1, MAGEB16, BPIFB2, DMP1, PSORS1C2, FAM9A, ACTN2, CPN1, C1orf141, BPIFB4, AOC1, H2AC14, TEX13D, HSD3B2, NEUROD4, LYPD4, DHRS9, CHRNB3, SLN, IFITM5, LBX1, ALPP, NSG2, STRIT1, TAF1L, CKM, TM4SF5, CSN2, ADAM20, RTL1, MC4R, KPRP, POU3F2, CRP, H2BC3, SCGB1D4, TAS2R30, MAGEB10, CREB3L3, C1orf105, MAGEB4, LRRN4, CRISP1, INS, HTN1, H4C1, TNNC1, MYL1, ERVFRD-1, APOH, ANTXRL, GDNF, PKHD1, H4C2, OTX2, AHSG, CTXN3, CELF3, ERVH48-1, SHISA3, TEX101, PGC, KRT78, CTNNA2, CACNA1S, UCN3, KLK3, RIT2, FAM133A, SULT1E1, TAAR6, KRT40, CRCT1, GADL1, MTNR1B, GRIA3, EPHX3, FAM181B, SYT8, PENK, GNAT3, FEV, SMR3B, KRT20, MUC5AC, C9, SLC26A9, MYOM2, SNTG1, KPLCE, SSX3, RPRML, ALKAL1, HTR3B, KDM5D, CSH2, CSN3, SPDYC, MYOT, SHH, MYF5, CHGB, TMEM271, LCE2C, PDCL2, SCRT2, MT1M, NR1H4, PCDH11X, CHRND, IBSP, PZP, SOST, GNG3, LCE5A, DLK1, SULT2A1, LCE1A, APOA1, KLHL41, ACTA1, SLC22A24, CYP17A1, GPR22, GABRG2, RTP1, LRRTM3, ATP12A, DPRX, PPBP, ACTC1, COL9A1, ONECUT3, DPYSL5, ROS1, PSG3, OR51M1, H2AC4, CLCA4, CSRP3, SCGB2A1, C2orf78, UGT1A1, CYP11A1, CYP2A6, HAND1, RTL9, GRIK1, APOB, FGA, FLG, CCKBR, SERPINC1, BMP10, CA1, MT1H, CEL, USH1C, FRG2B, SLC17A4, LCE2B, OPRPN, GABRQ, GHSR, NRAP, MYOC, ACTL6B, H4C6, AGXT, CADPS, TBX10, DSPP, SPINK13, LCE6A

Column: 12905_2023_2823_MOESM1_ESM.xlsx-Supplementary_Table_1-Supplementary_Table_1_The_marker_genes_associated_with_the_Angiogenic_activity_score_and_Mesenchymal-EMT_score
Caption: score for each tumor sample, with the corresponding marker genes listed in Supplementary Table **1**  Supplementary Material 1
Genes (151): TIMP2, EMP2, PLAUR, RHOC, SLC25A5, FLNC, PITPNC1, PNN, ZNF219, BLTP1, BBC3, SLC16A1, DCK, EIF4G1, MCTS1, TRA2B, AXIN2, PTMA, NUDT1, FDPS, PFKP, CBX1, NYNRIN, IL1R1, VTA1, ARHGEF3, HAS2, LPIN1, CTSF, GGH, STK17A, NUTF2, PLK4, NME1, FARSB, SNRPA1, SRSF2, FYCO1, SNRPA, RPP40, ZNF106, SLC40A1, PLOD2, SELENBP1, PLAAT4, RBM14, CORO1C, LUM, IFITM1, LSM3, MRPS28, CHEK1, H2AZ1, PDIA4, CLC, MCM7, ELOC, NUP58, PSMD12, NPTN, RNASE4, ENO1, SESN1, PKIG, FADS2, ISCU, SSR3, PSMA7, NUP107, FABP5, POR, PTS, SNRPB, HMGCS1, VDAC1, MVD, SLPI, CMC2, FCGRT, PSMD2, FADS1, MYBL2, TNFRSF12A, MCM3, BHLHE40, PSMC3, MNAT1, SNRPE, MXI1, VASH1, DYNLT1, MYL6, SDC1, MRPL37, SCD, PSMB7, CST3, SMS, MRPL12, CENPN, TUBG1, MYBL1, MAPK8IP2, IGBP1, RPLP2, F3, INSIG1, CPAP, RFC3, WDHD1, MFGE8, ERRFI1, GNG11, TFPI2, UAP1, RNF138, CCT5, CKLF, MAPRE1, PFN1, RNASEH2A, SRM, RANBP1, CFB, IDI1, F10, CLCN6, LDB1, AIMP2, EMC1, PURB, ZKSCAN1, LMNB2, HNRNPAB, ITGA6, POLE2, EXOSC8, MAN1A1, GATM, MSN, NOP16, CCT8, DPP7, HNRNPA2B1, ACTL6A, SQLE, PAICS, SNRPC, EIF2AK1, EIF4EBP1, IL6ST

Column: 12905_2023_2823_MOESM1_ESM.xlsx-Supplementary_Table_1-Unnamed_1
Caption: score for each tumor sample, with the corresponding marker genes listed in Supplementary Table **1**  Supplementary Material 1
Genes (10): VIM, MMP2, SNAI2, PTN, CDH2, ZEB1, NCOR1, ZEB2, SNAI1, CDH1
